Paper: PMC4773478
Source: Rummagene, which extracts columns of genes from supplementary tables. Genes are given as human symbols even where the study used another organism, and not in the table's order.

Column: ncomms10753-s3.xlsx-Canon_Path_K27_Aquired_Down-Unnamed_3
Caption: Supplementary Data 2Gene lists from IPA analysis
Genes (9): CXCL12, OSMR, TEC, BMP4, SHH, RBP1, CDH11, LOX, ITGB5
